Gene lists read by software from the paper's tables and supplementary files (Rummagene). Names were converted to human gene symbols, whatever the organism studied; row order is not kept.

Genes (15): ENO1, GAPDH, HK1, HK2, LDHA, PDK1, PFKFB3, PFKL, PGK1, PKM, RAB20, SLC2A1, SLC2A3, SLC2A4, TXNIP
Column: fphys-11-01035.nxml--Abbreviation
Caption: cycle (TAC). Genes mediating these processes, which are affected by HIF, were collected in **Table 1**  HIF-1 regulated genes involved in glucose metabolismALDAALDC–ENO1GLUT1GLUT3GLUT4GAPDHHK1HK2LDHAPDK1PKMPFKLPGK1PFKFB3RAB20TXNIP

Paper: PMC7509176
